Paper: PMC5797585
Gene lists read by software from the paper's tables and supplementary files (Rummagene). Names were converted to human gene symbols, whatever the organism studied; row order is not kept.

Column: fimmu-09-00072.nxml--TLRs
Caption: been detected in both IECs and stromal tissue cells of the gastrointestinal tract (Table **1**)  The role of toll-like receptors (TLRs) and their activated signaling in inflammatory bowel disease (IBD)TLR1/2TLR2/6Suppressing immune responseTLR3TLR4Protective functionTLR5TLR7TLR8TLR9
Genes (6): TLR3, TLR4, TLR5, TLR7, TLR8, TLR9
